Source: Rummagene, which extracts columns of genes from supplementary tables. Genes are given as human symbols even where the study used another organism, and not in the table's order.

Genes (19): CTHRC1 ETV7 RSAD2 OAS2 GLIS2 SLPI IFIT3 OAS1 GBP1 IDO1 GBP6 PTN XAF1 CXCL10 MYL7 MYL4 DDX60 CCL5 UBD
Column: v1.xml-Table_1-Gene_Symbol

Paper: PMC6935368
